Paper: PMC9849473
Gene lists read by software from the paper's tables and supplementary files (Rummagene). Names were converted to human gene symbols, whatever the organism studied; row order is not kept.

Column: 41598_2023_27916_MOESM1_ESM.docx-1-Unnamed_0; 41598_2023_27916_MOESM1_ESM.docx-2-Unnamed_0; 41598_2023_27916_MOESM1_ESM.docx-3-Unnamed_0; 41598_2023_27916_MOESM1_ESM.docx-4-Unnamed_0
Caption: in plasma, EV and plaque, in order to identify differentially-expressed proteins (DEPs) (Supplemental TABLES **1**)  Supplementary Information 1
Genes (75): ALCAM, ANPEP, AXL, AZU1, CASP3, CCL15, CCL16, CCL2, CCL24, CD163, CD93, CDH5, CHI3L1, CHIT1, CNTN1, COL1A1, CPA1, CPB1, CSTB, CTSD, CTSZ, CXCL16, DLK1, EGFR, EPHB4, F11R, FABP4, FAS, GDF15, GP6, GRN, HSPG2, ICAM2, IGFBP1, IGFBP2, IGFBP7, IL17RA, IL18BP, IL2RA, IL6R, ITGB2, KLK6, LTBR, MB, MEPE, MMP2, MMP3, MMP9, MPO, PCSK9, PECAM1, PGLYRP1, PI3, PLAUR, PON3, PRTN3, RARRES2, RETN, SCGB3A2, SELE, SELP, SIRPA, SPON1, SPP1, TFF3, TFPI, TIMP4, TNFRSF10C, TNFRSF11B, TNFRSF14, TNFRSF1A, TNFRSF1B, TNFSF13B, TRAP, TREML2
